Paper: PMC5339831
Gene lists read by software from the paper's tables and supplementary files (Rummagene). Names were converted to human gene symbols, whatever the organism studied; row order is not kept.

Column: cr2016159x7.xlsx-Table_S1-Gene_names
Caption: Related to Figure 1 293T cells were transiently transfected with SFB-PKM2 and then treated with or without H2O2 (0.5 mM, 1 h)  Click here for additional data file
Genes (33): ACAT1 AGK AIFM1 ALDH18A1 ATP5F1A ATP5F1B ATP5PO BAX BCL2 BCL2L1 C1QBP COXFA4 DLD FAR1 GOT2 HADHA HADHB HSPA9 HSPD1 MDH2 MRPL12 OAT PDHB PGAM5 PGK1 SDHA SLC25A3 SLC25A5 STOML2 TRAP1 TUFM VDAC1 VDAC2

Column: cr2016159x8.xlsx-Table_S2-Gene_names
Caption: Related to Figure 2 U87 cells that stably express SFB-PKM2 were treated with or without H2O2 (0.5 mM, 1 h)  Click here for additional data file
Genes (37): ACTBL2 CAND1 CASP14 CD70 DSC1 EMD ERH GIGYF2 GSTM1 GSTP1 HNRNPC HNRNPH3 HSP90AA1 IDH2 IMPDH2 INF2 ITGA3 JMJD7 KCTD5 KRT1 LMNB1 MXRA7 MYOD1 OXSR1 PELO PRPF31 PSMB4 RBM3 RHEB RIMS3 RPL6 SF3A2 SLC25A5 SYNCRIP TARDBP TRIM4 UBAP2L
